Paper: PMC10069868 (part 3 of 6)
Gene lists read by software from the paper's tables and supplementary files (Rummagene). Names were converted to human gene symbols, whatever the organism studied; row order is not kept.

Column: elife-79925-supp2.xlsx-supplemental_file_2b-symbol
Genes (2115): A2M AADAT ABAT ABCA12 ABCA2 ABCA3 ABCA8 ABCB9 ABHD6 ABHD8 ABI3 ABI3BP ABR ABTB3 ACAN ACAT2 ACE2 ACKR2 ACLY ACO1 ACSF2 ACSL1 ACSS2 ACSS3 ACTA2 ACTC1 ACTG2 ACTN1 ADAM12 ADAM17 ADAM23 ADAM9 ADAMTS10 ADAMTS14 ADAMTS15 ADAMTS17 ADAMTS4 ADAMTS6 ADAMTSL2 ADCY4 ADCY5 ADD3 ADGRA2 ADGRD1 ADGRE2 ADGRG1 ADGRG2 ADGRL1 ADK ADORA1 ADORA2B ADRA2C AEBP1 AEBP2 AFAP1L1 AGER AGPAT3 AGT AGTR2 AHNAK2 AIF1 AIFM1 AIFM3 AIG1 AIRE AKAP12 AKAP19 AKAP6 ALCAM ALDH1A3 ALDH1L2 ALDH3A2 ALDH3B1 ALDH4A1 ALDH6A1 ALDOC ALOX5AP ALPK1 ALPK2 ALPK3 ALPL ALX1 AMELX AMIGO1 AMMECR1L ANGPT2 ANGPTL1 ANGPTL5 ANGPTL6 ANGPTL7 ANK1 ANKFN1 ANKLE2 ANKRD44 ANKRD50 ANKRD6 ANKRD65 ANO1 ANO6 ANO8 ANOS1 ANXA1 AOC3 AOX1 AP1AR AP1M2 AP1S2 APBA2 APCDD1 APCDD1L APMAP APOC1 APOD APOE AQP1 ARAP2 ARC ARHGAP23 ARHGAP24 ARHGAP29 ARHGAP4 ARHGAP44 ARHGEF26 ARHGEF33 ARHGEF35 ARHGEF5 ARHGEF6 ARHGEF9 ARID5B ARL10 ARL5A ARL8A ARLN ARMC2 ARMC3 ARPC1A ARSB ARSI ART3 ARVCF ASAP2 ASCC2 ASGR2 ASIC1 ASPHD2 ASPN ATG2B ATIC ATOH8 ATOX1 ATP1A1 ATP1A2 ATP5PB ATP6V0A4 ATP6V0E2 ATP6V1H ATP8A1 AVPI1 AXL AZGP1 B3GAT3 B3GNT4 B4GALNT3 B4GALT4 BAALC BACE2 BAG2 BAIAP2 BAMBI BASP1 BCAR3 BCAT2 BCHE BCL2 BCL3 BDKRB1 BEGAIN BEST1 BEX1 BEX3 BEX4 BGN BICD1 BICRAL BIN1 BKGD BLM BLOC1S4 BLVRA BLVRB BMAL1 BMAL2 BMF BMP1 BMP4 BMP5 BMPR1A BMPR1B BNC2 BNIP3 BOK BPI BRICD5 BSN BTBD19 BTBD8 BTG1 BZW2 C10orf105 C11orf96 C16orf89 C17orf67 C1QA C1QC C1QL1 C1QL4 C1QTNF1 C1QTNF2 C1QTNF5 C1R C1orf116 C1orf74 C2 C21orf91 C2orf72 C5 C5AR2 C5orf63 C7 CA11 CA12 CA2 CA9 CAB39 CABLES1 CABP7 CABYR CACNA1G CACNA1H CACNA2D4 CACNB1 CADM4 CAMK2A CAMK2G CAMKK1 CAMSAP1 CANT1 CAP2 CAPN14 CAPS CARD9 CARHSP1 CASKIN1 CASP3 CATSPERE CBR1 CBX5 CCBE1 CCDC152 CCDC190 CCDC68 CCDC74A CCDC74B CCDC85A CCDC85C CCDC88C CCDC93 CCDC9B CCL20 CCN6 CCND1 CCNE1 CCNG2 CCNJL CD101 CD109 CD163L1 CD1D CD200 CD248 CD2BP2 CD300A CD320 CD34 CD40 CD47 CD70 CD74 CD81 CD83 CDC42EP4 CDC50B CDC5L CDH11 CDH13 CDH19 CDH8 CDHR1 CDHR2 CDK14 CDK18 CDKN1C CDO1 CDR2 CDR2L CEBPA CEBPB CEBPD CEBPG CEL CELSR2 CEMIP2 CEMP1 CEP112 CEP170B CEP63 CEP70 CERCAM CES1 CFAP20DC CFAP65 CFAP70 CFB CFH CFL2 CGNL1 CGREF1 CH25H CHAD CHADL CHCHD5 CHD3 CHDH CHI3L1 CHKA CHLSN CHPF CHPT1 CHRDL1 CHRDL2 CHRM2 CHST1 CHST11 CHST3 CHST6 CHST8 CHSY1 CHSY3 CIAO2A CILP CILP2 CISD3 CITED2 CKB CLCN2 CLDN1 CLDN11 CLDN23 CLDND1 CLGN CLIC5 CLIP2 CLTCL1 CLVS2 CMIP CMKLR1 CMTM3 CMTM5 CMTM7 CMYA5 CNGB1 CNKSR2 CNMD CNN1 CNOT8 CNPY2 CNR1 CNRIP1 CNTN1 CNTN2 CNTN3 CNTNAP1 COL10A1 COL11A2 COL12A1 COL13A1 COL14A1 COL15A1 COL16A1 COL18A1 COL1A1 COL1A2 COL22A1 COL23A1 COL25A1 COL26A1 COL28A1 COL2A1 COL3A1 COL4A1 COL4A2 COL4A6 COL5A1 COL5A2 COL6A1 COL6A2 COL6A3 COL8A1 COL8A2 COL9A2 COL9A3 COLEC12 COLGALT1 COLGALT2 COMP COQ3 CORO1A CORO7-PAM16 COXFA4L2 CP CPE CPED1 CPM CPNE5 CPNE8 CPT1B CPT1C CPZ CR1 CRABP2 CRACD CREB3L1 CREG1 CRHBP CRIP2 CROT CRTAC1 CRTC3 CRY1 CRYBA2 CRYZ CSDC2 CSF1R CSGALNACT1 CSPG5 CST3 CTAGE8 CTH CTHRC1 CTSH CTSK CTSL CTSS CUBN CX3CL1 CXCL1 CXCL13 CXCL14 CXCL16 CXCL2 CYB561 CYBA CYBB CYFIP2 CYP19A1 CYP26A1 CYP27A1 CYP2J2 CYP3A7 CYP51A1 CYRIA CYS1 CYTH1 CYTH2 CYTH3 CYTL1 CYYR1 DAB2 DAB2IP DACH1 DAPK1 DBNDD1 DBX2 DCHS1 DCN DCXR DDAH1 DDR1 DDT DDX19A DENND11 DEPP1 DEPTOR DERA DGCR6 DGKE DGKG DGKI DHRS3 DHX34 DIAPH2 DIO2 DIP2C DIPK1C DIRAS1 DKK3 DLG1 DLG2 DLG5 DLK1 DLL1 DLX3 DLX4 DLX5 DMAC1 DMXL2 DNAH5 DNAJA4 DNAJB5 DNER DNM3 DOC2B DOCK11 DOCK4 DOCK9 DOK5 DOK6 DPCD DPF1 DPT DPY19L1 DSC2 DSEL DSG3 DSTN DSTYK DTX3 DTX4 DUSP18 DUSP23 DUSP26 DUSP4 DUSP5 DUSP6 DYNC1LI2 DYRK2 EBF1 EBF2 EBF4 EBP ECE2 ECM1 ECM2 EDN3 EEF2K EFEMP1 EFHD1 EFNA3 EFNB1 EFNB3 EGFL6 EGFR EGR2 EHBP1 EHBP1L1 EIF5A2 ELK3 ELK4 ELMO1 ELN ELOB ELOVL6 EMB EMC10 EMILIN1 EMILIN2 EML2 EMP2 ENAH ENHO ENKUR ENO1 ENO2 ENO3 ENPP1 ENPP2 ENPP5 ENTREP3 EPAS1 EPB41L2 EPDR1 EPHA2 EPHB6 EPS15 EPS8 ERBB3 ERCC1 ERCC2 ERG ERRFI1 ESPN ESPNL ETS2 ETV5 EVA1A EVC2 EXOSC4 EXT1 EXT2 F10 F3 FABP4 FABP5 FABP7 FADS3 FAH FAIM2 FAM107A FAM117A FAM163B FAM167A FAM174C FAM180A FAM43B FAM47E-STBD1 FAM86B2 FAM89A FAM89B FAM91A1 FAP FASN FAT1 FAT2 FAT4 FAXC FAXDC2 FBLIM1 FBLN1 FBLN5 FBLN7 FBN2 FBXO17 FBXO2 FCGRT FCHSD2 FCMR FDFT1 FDPS FES FEZF2 FGD1 FGD4 FGD5 FGF1 FGF13 FGF18 FGF9 FGFBP2 FGFR1 FGFR2 FGFR3 FGFR4 FGG FHL2 FHOD3 FIBIN FJX1 FKBP10 FKBP5 FLNB FLRT3 FLT1 FLVCR2 FMNL2 FMNL3 FMO5 FMOD FN1 FNBP1L FNDC1 FNDC5 FNTB FOSL1 FOXA2 FOXA3 FOXF2 FOXL1 FOXN3 FOXO1 FOXO4 FOXO6 FOXP1 FOXP2 FOXP4 FOXS1 FRAS1 FRAT2 FRMD4B FRMD6 FRMD8 FRMPD3 FRZB FST FSTL1 FSTL3 FTH1 FUCA1 FXYD3 FXYD5 FYN FZD10 FZD2 FZD5 FZD6 FZD7 FZD8 FZD9 GAB3 GABBR2 GALNT10 GALNT15 GALNT16 GALNT17 GALNT5 GAS2 GAS2L1 GAS2L3 GAS6 GAS7 GASK1B GATA2 GATAD2B GATB GBGT1 GBP2 GCDH GCG GDF6 GDF7 GFOD1 GFPT2 GFRA1 GGTA1 GJD2 GLB1 GLIPR1 GLIPR2 GLIS2 GLT8D2 GLUL GMDS GMIP GNA13 GNA14 GNAI1 GNAO1 GNB3 GNL1 GNPNAT1 GNPTAB GOLGA8A GOLPH3L GOLT1B GPC1 GPC3 GPCPD1 GPHRA GPR137C GPR161 GPR171 GPR173 GPR176 GPR183 GPR68 GPR87 GPRC5B GPRC5C GPSM1 GPT GPX3 GPX7 GRAMD2A GRAP GRB14 GREM1 GRIA3 GRIK2 GRIK4 GRIK5 GRINA GRIP2 GRPR GRSF1 GSE1 GSG1L GSTO1 GTF2H2C GUCY1B1 GULP1 GUSB GXYLT2 GYG1 GYG2 GZF1 H1-0 H1-2 H2AC13 H2AC20 H2AC6 H2BC12 H2BC5 H3C4 HABP2 HACD4 HADH HAGHL HAPLN1 HAPLN2 HAPLN3 HBEGF HDAC7 HDC HDGFL3 HEATR4 HECTD2 HECW2 HERC1 HES6 HEXB HEY1 HEYL HFE HHAT HHIPL2 HIPK2 HIVEP2 HLA-A HLA-DMB HLA-DQA1 HLA-DRA HLCS HLX HMCN1 HMGA1 HMGA2 HMGB3 HMGCLL1 HMGCR HMGCS1 HMGCS2 HMGN3 HMGXB3 HNMT HOGA1 HOMER2 HOPX HOXB13 HOXD1 HP1BP3 HPCAL4 HRC HRH1 HS1BP3 HS3ST1 HS3ST3A1 HS3ST3B1 HSD11B2 HSD17B4 HSD3B7 HSPA1A HSPA6 HSPB7 HTATIP2 HTRA1 HUNK IBSP ICOSLG ID3 ID4 IDH1 IDI1 IDS IER3 IER5L IFI27L2 IFI35 IFIH1 IGF1 IGF1R IGFBP1 IGFBP7 IGSF23 IGSF3 IHH IKBKB IL11 IL11RA IL15 IL17B IL17D IL17RB IL1R1 IL1RAP IL1RAPL1 IL21R IL27RA IL33R IMPA2 ING3 INHBA INHBE INO80D INPP4B INPP5A INPPL1 INSC INSR INSYN2A INTS1 INTS3 INTS6L INTU IPO11 IPO7 IQCJ-SCHIP1 IQCK IRAG1 IRAK1 IRF4 IRF6 IRX3 IRX5 ISM1 ITGA11 ITGA2 ITGA5 ITGA8 ITGAV ITGB1 ITGB5 ITGB6 ITGBL1 ITIH3 ITPKB ITPKC ITPR1 ITPRIPL2 JADE1 JADE2 JADE3 JAK2 JAKMIP2 JCAD JMJD1C JPH1 KCNA1 KCNA2 KCNA5 KCNB1 KCND3 KCNG1 KCNH2 KCNIP3 KCNJ2 KCNK2 KCNK9 KCNMA1 KCNMB1 KCNMB2 KCNN3 KCNQ5 KCNS3 KDM6B KDM7A KERA KIAA1217 KIAA1671 KIF18A KIF1A KIF3A KIFBP KIFC3 KL KLF12 KLF15 KLF4 KLF5 KLF7 KLF9 KLHDC1 KLHDC7B KLHL13 KLHL14 KLHL29 KLHL3 KLHL4 KNDC1 KPNA5 KPNA7 KRT14 KRT7 KRT8 KSR1 L3MBTL4 LAG3 LAIR1 LAMA1 LAMA3 LAMB3 LAMC1 LAMC2 LARP1B LBH LBP LCAT LCN2 LCTL LDHB LDHD LDLRAD4 LDOC1 LEFTY2 LEKR1 LENG9 LETM2 LGALS1 LGALS3 LGALS9 LGI4 LGMN LGR5 LGR6 LHFPL2 LHFPL6 LHX9 LIF LIFR LIMCH1 LIMD2 LIMK1 LIMS1 LIPG LLGL1 LMCD1 LMOD1 LONRF1 LONRF2 LOX LOXL1 LOXL2 LPAR3 LPCAT3 LRATD1 LRCH2 LRIG1 LRIG3 LRP11 LRP5 LRRC1 LRRC32 LRRC38 LRRC4C LRRC75B LRRC8A LRRFIP2 LRRK1 LRRN2 LRRN4CL LSMEM1 LSP1 LSR LSS LTBP1 LTBP2 LTBP3 LTBP4 LTBR LTC4S LTK LURAP1L LUZP1 LXN LY6G5B LY6K LYPD1 LYPD6 LYSMD3 LYVE1 M1AP MAFB MAFK MALL MALSU1 MANSC1 MAOA MAOB MAP1LC3C MAP3K2 MAP3K5 MAP3K6 MAP3K7CL MAP4K3 MAP7D2 MAP9 MAPK10 MAPK15 MARCHF3 MARCHF9 MARVELD2 MASP1 MAST2 MATN1 MATN2 MATN3 MATN4 MBNL2 MBOAT1 MBP MCCC2 MCUB MDGA2 MDH1 MECOM MED13 MEF2A MEGF10 MELTF MEOX1 MEOX2 MEPE MERTK MET METRN METTL24 MEX3B MFAP2 MFAP3L MFAP4 MFAP5 MFRP MGST1 MGST2 MID1IP1 MIER1 MIIP MKLN1 MKX MLC1 MLKL MLPH MMEL1 MMP1 MMP15 MMP17 MMP2 MMP23B MMP3 MOAP1 MOB3B MORC4 MPP7 MPZL3 MRC2 MROH1 MRPL44 MRPS6 MRTFA MSANTD2 MSANTD3 MSC MSMO1 MSRB1 MSRB3 MSX2 MT-ATP6 MT-ATP8 MT-CYB MT-ND5 MT1A MT1E MT1F MT1G MT1H MT1M MTHFR MTMR11 MTMR2 MTTP MTURN MTUS1 MUC5AC MVD MYADM MYBL1 MYBPC1 MYCN MYEF2 MYH14 MYH9 MYL2 MYLK4 MYMK MYO10 MYO18A MYO1D MYO5A MYO7B MYOCD MYOF MYOM3 MYRIP N4BP2L1 NAAA NAB2 NABP1 NACC1 NALCN NAMPT NARS2 NAT14 NAV2 NBEAL1 NBL1 NCAM2 NCF2 NCLN NDP NDRG2 NDUFAF3 NDUFAF5 NDUFB3 NECAB3 NEFH NEIL1 NEK7 NELL1 NEO1 NET1 NEURL1 NEURL1B NF2 NFATC2 NFATC4 NFIL3 NFIX NFKB1 NFKB2 NFKBID NGF NHS NIBAN1 NIBAN2 NICN1 NINJ1 NINJ2 NIPA1 NIPAL1 NKX3-2 NLGN3 NOG NOL4L NOS3 NOTCH3 NOTUM NOX4 NPB NPDC1 NPIPA1 NPIPA3 NPIPA7 NPIPA8 NPTX2 NPTXR NPW NR2F2 NR4A2 NR4A3 NRBP2 NRCAM NRG1 NRK NRM NRP2 NRTN NRXN3 NSD2 NUAK1 NUCB2 NUDT16 NUDT16L1 NUDT18 NUP188 NXF3 NXPH3 NXPH4 NYAP1 OAF OBSL1 OCA2 OCIAD2 OGN OLFM1 OLFM2 OLFML2A OLFML2B OR51E2 ORAI2 ORM1 OSBPL1A OSBPL3 OSBPL5 OSTN OTOR OTUD4 OTULINL OXCT1 OXGR1 P4HA3 PABPC1L PACSIN3 PAFAH2 PAK3 PALLD PALM PALM2AKAP2 PAM16 PANX2 PANX3 PAPLN PAPSS2 PARD3 PARVB PASK PATJ PC PCDH18 PCDHGA12 PCDHGB2 PCDHGB6 PCDHGC5 PCGF2 PCK1 PCOLCE PCOLCE2 PCP4L1 PCSK1N PCSK6 PCSK9 PCTP PCYT2 PDCD6 PDE11A PDE3A PDE4B PDE4C PDE4DIP PDE7B PDE8B PDGFA PDGFC PDGFD PDK4 PDLIM1 PDLIM7 PDPK1 PDPN PDS5B PEA15 PEBP1 PEG10 PELI2 PENK PFKFB4 PGAM2 PGAP4 PGK1 PGM2 PGM2L1 PHEX PHF10 PHF19 PHF2 PHLDB1 PHLDB2 PHOSPHO1 PI15 PI16 PIANP PICALM PIGG PIGS PIK3C2B PIK3IP1 PIK3R1 PINLYP PIP4K2A PIP5KL1 PIR PITPNM3 PITX3 PKD1 PKD1L1 PKDCC PKIA PKN3 PKNOX2 PKP1 PLAC9 PLAGL2 PLAT PLBD2 PLCB4 PLCD1 PLCD3 PLCL1 PLD3 PLEK2 PLEKHA1 PLEKHA4 PLEKHF1 PLEKHF2 PLEKHG3 PLEKHG5 PLEKHG6 PLIN2 PLOD1 PLOD2 PLP1 PLP2 PLPP1 PLPP3 PLPPR3 PLXDC1 PLXNA4 PLXNB1 PLXNB3 PLXND1 PMEPA1 PMP2 PNCK PNMA8A PNP PNRC2 POC1B-GALNT4 PODN PODNL1 PODXL POGK POGLUT3 POLR1G POLR2J2 POLR2L POSTN POU2F2 POU6F1 PPA1 PPARG PPDPF PPFIBP1 PPIF PPIP5K2 PPM1E PPM1L PPP1R13L PPP1R3C PPP1R9A PPP1R9B PPP2R2C PPP2R3A PPP2R5B PPP4R4 PPTC7 PRB1 PRB2 PRC1 PRDM11 PRDM2 PRG4 PRICKLE4 PRKAG2 PRKAR2B PRKCQ PRKDC PRKG2 PRKX PRMT9 PRODH PROK2 PROM1 PROS1 PRPSAP1 PRR13 PRR15 PRR16 PRR5L PRRG3 PRRT1 PRRX1 PRRX2 PSD4 PSIP1 PSMG4 PSORS1C1 PTCH1 PTGER3 PTGFR PTGFRN PTGIR PTGIS PTGR1 PTGS1 PTGS2 PTH1R PTK2B PTMS PTP4A3 PTPDC1 PTPN11 PTPN3 PTPRE PTPRF PTPRU PTX3 PUDP PURG PWWP3B PXDN PXYLP1 PYCR3 PYGB PYGL PZP QDPR QPRT R3HDML RAB11FIP5 RAB15 RAB23 RAB27B RAB35 RAB40B RAI14 RALGAPA1 RAMP1 RAPGEF3 RAPGEF4 RASD1 RASGEF1A RASGRP3 RASL10A RASSF8 RBKS RBM43 RBMS1 RBMS3 RBP4 RBPMS RCAN1 RCAN2 RCCD1 RCL1 RCN3 RDX REC8 REEP6 RELA RELB RELN REPIN1 RETREG1 RFFL RFLNA RFLNB RFPL4B RGCC RGL2 RGL3 RGS5 RHCE RHOBTB3 RHOF RHOJ RHOU RHPN1 RING1 RIPK3 RNF141 RNF144A RNF168 RNF185 RNF208 RNF217 RNF39 RNF41 RNPEPL1 ROBO2 ROM1 ROR2 RPA4 RPAP1 RPGR RPS6KA5 RPS6KA6 RRP15 RTKN RTKN2 RTN4RL1 RUMY1 RUMY2 RUNX2 RUNX3 RXRA RXRB RYR2 S100A1 S100A13 S100A4 S100B S100P SAA1 SACK1H SACS SALL1 SAMD11 SAMD14 SAMD4A SAMD9L SAMHD1 SAP30 SAPCD2 SAT1 SATB1 SBSPON SCARA3 SCARA5 SCARF1 SCD SCG5 SCHIP1 SCIN SCN3B SCNN1A SCNN1B SCRG1 SCUBE1 SCUBE2 SCX SDC1 SDC4 SDK1 SELENBP1 SELENOM SELENOP SELENOW SEMA3A SEMA3C SEMA3F SEMA4B SEMA4D SEMA4F SEPTIN4 SEPTIN6 SEPTIN8 SEPTIN9 SERPINA1 SERPINA3 SERPINB1 SERPINE1 SERPINF1 SERPING1 SERTAD4 SESN1 SESTD1 SETD1A SFRP2 SFT2D3 SFXN2 SFXN3 SGCA SGCB SGCD SGMS1 SGPL1 SGSM2 SH2B2 SH2D4A SH3BP4 SH3GL3 SH3GLB2 SH3RF3 SHANK1 SHANK2 SHC4 SHISAL1 SHISAL2A SIGLEC5 SIPA1L2 SIPA1L3 SIRT1 SKI SKIC2 SKIL SLC12A6 SLC13A4 SLC13A5 SLC15A1 SLC15A2 SLC16A10 SLC19A2 SLC23A3 SLC24A4 SLC25A1 SLC25A10 SLC25A23 SLC25A24 SLC25A29 SLC25A33 SLC26A11 SLC26A2 SLC26A6 SLC27A2 SLC29A1 SLC2A4 SLC35B2 SLC35D1 SLC35E4 SLC35F2 SLC38A4 SLC38A5 SLC39A11 SLC40A1 SLC41A2 SLC41A3 SLC43A2 SLC44A1 SLC44A2 SLC44A4 SLC45A3 SLC46A3 SLC4A3 SLC67A1 SLC6A13 SLC6A6 SLC6A8 SLC6A9 SLC7A1 SLC7A2 SLC7A8 SLC8A1 SLC8A3 SLC9D1 SLCO2B1 SLCO4C1 SLIT2 SLPI SMAD6 SMAD9 SMIM5 SMOC1 SMPD3 SMURF2 SMYD2 SNAI1 SNAP25 SNCAIP SNED1 SNF8 SNN SNORC SNRNP25 SNTA1 SNTB1 SNX1 SNX22 SNX9 SOCS2 SOCS3 SORBS1 SORBS2 SORCS2 SORD SOS1 SOX11 SOX15 SOX18 SOX6 SOX8 SP110 SP7 SPAG1 SPARC SPATA17 SPATA18 SPATA2L SPATS2L SPDYE6 SPEG SPHK1 SPIN1 SPINK5 SPOCD1 SPON1 SPON2 SPRING1 SPTBN5 SPTLC2 SPTLC3 SPX SRCAP SRCIN1 SREBF1 SRGN SRPX2 SRRM1 SS18L1 SSBP3 SSC5D SSTR5 ST3GAL1 ST3GAL5 ST3GAL6 ST6GAL2 ST6GALNAC2 ST6GALNAC5 STAB1 STAC2 STARD7 STARD9 STEAP1B STIM1 STK26 STK39 STMN1 STMN3 STOM STON1 STOX1 STRBP STX1B STXBP2 STXBP3 SUGCT SULF2 SULT1C2 SULT1E1 SULT4A1 SUN1 SUSD1 SV2A SVEP1 SVIL SYNC SYNE2 SYNGAP1 SYNGR2 SYT13 SYT17 SYT4 SYTL4 TACC2 TACSTD2 TAF10 TAF9 TAFA5 TALDO1 TAP2 TAX1BP3 TBC1D1 TBC1D12 TBC1D24 TBCB TBCD TBX15 TBX18 TBX2 TCAF2 TCFL5 TCIRG1 TCN2 TENM1 TENM3 TENT4A TENT5A TES TESC TESK2 TET3 TEX14 TFCP2L1 TFEB TFPI TGFB1 TGFB3 TGFBI TGFBR1 TGM3 THBS2 THBS3 THBS4 THNSL2 THSD7B THY1 TIAM1 TIMP2 TIMP3 TIMP4 TINAGL1 TIPARP TIPE3 TJP1 TKT TKTL1 TLCD1 TLCD4 TLE1 TLN2 TM4SF1 TM6SF1 TMC6 TMCO4 TMED4 TMEM101 TMEM114 TMEM119 TMEM130 TMEM132A TMEM132B TMEM132E TMEM135 TMEM151A TMEM151B TMEM154 TMEM35B TMEM37 TMEM47 TMEM53 TMEM65 TMEM88 TMEM97 TMEM98 TMPRSS15 TMPRSS5 TMSB10 TMSB4X TMX1 TNFAIP1 TNFAIP6 TNFRSF11A TNFRSF12A TNFRSF18 TNFRSF1A TNFRSF21 TNFRSF25 TNFRSF6B TNFSF10 TNIP2 TNMD TNS1 TNS2 TNS3 TOMM40 TOR4A TOX2 TPBG TPM1 TPM2 TRAF3IP2 TRAF4 TRDN TRIL TRIM25 TRIM3 TRIM35 TRIM36 TRIM49D1 TRIM58 TRIM63 TRIM67 TRIM9 TRIOBP TRIP11 TRMT9B TRPA1 TRPC3 TRPS1 TRPV2 TRPV4 TSC22D3 TSC22D4 TSEN2 TSHZ1 TSPAN12 TSPAN13 TSPAN18 TSPAN2 TSPOAP1 TST TTC22 TTLL7 TTYH2 TTYH3 TUBB TUBB2A TUBB2B TUSC3 TXLNB TXN TXNIP TYRO3 TYROBP UBALD1 UBE2D1 UBE2Q2 UBE2QL1 UBE2V2 UCHL1 UCK2 UCMA UCN2 UGCG UGP2 UHRF2 UNC13C UNC5C UPK1B UPP1 UQCR10 URB1 USH1C USO1 USP12 USP54 VANGL2 VASH1 VEGFA VEGFC VIM VIPR1 VOPP1 VPS13A VPS13B VPS37C VSIG10 VSTM2L VSTM4 VWA8 VWC2 WDR12 WDR35 WDR77 WFDC1 WFDC2 WFIKKN2 WHR1 WIPF3 WNK2 WNK4 WNT16 WNT9A WSB2 WSCD1 WSCD2 WWC3 WWTR1 XAGE1B XDH XRCC1 YJEFN3 YTHDC1 YWHAQ ZBTB14 ZBTB16 ZBTB46 ZBTB7C ZC3H12C ZCCHC17 ZDHHC2 ZEB1 ZFHX3 ZFYVE16 ZFYVE28 ZIC3 ZIC4 ZKSCAN8 ZMIZ2 ZMYND12 ZNF185 ZNF202 ZNF219 ZNF26 ZNF276 ZNF28 ZNF311 ZNF316 ZNF362 ZNF365 ZNF37A ZNF385B ZNF444 ZNF449 ZNF467 ZNF469 ZNF503 ZNF521 ZNF608 ZNF680 ZNF703 ZNF704 ZNF707 ZNF782 ZNF853 ZNFX1 ZNG1F ZNRF2 ZSWIM4

Column: elife-79925-supp2.xlsx-supplemental_file_2c-gene
Genes (1818): A2M AASS ABAT ABCA2 ABCA3 ABCC9 ABHD2 ABHD3 ABHD4 ABHD6 ABI1 ABI3BP ABLIM1 ABLIM2 ABR ABTB2 ABTB3 ACADL ACAN ACOT13 ACSF2 ACSL1 ACSM5 ACSS2 ACSS3 ACTA2 ACTC1 ACTG2 ACTN1 ACTR3C ACVR1 ADAM12 ADAM17 ADAM23 ADAMTS10 ADAMTS14 ADAMTS6 ADAMTSL1 ADAMTSL2 ADCYAP1 ADGRD1 ADGRE5 ADGRG1 ADGRG2 ADGRG3 ADGRV1 ADH1B ADH5 ADK ADORA1 ADORA2A ADRA2C ADRB1 ADTRP AEBP1 AFAP1L1 AGAP3 AGO2 AGPAT3 AGRN AGT AGTR2 AHNAK2 AIFM2 AIRE AKAP12 AKAP6 ALCAM ALDH1A1 ALDH3B1 ALDH6A1 ALPK1 ALPK2 ALPK3 ALPL ANGPT2 ANGPTL4 ANGPTL6 ANGPTL7 ANK3 ANKFN1 ANKH ANKLE2 ANKMY2 ANKRD35 ANKRD6 ANO1 ANO6 ANO8 ANOS1 ANPEP ANXA1 AOX1 AP1M2 APBA2 APCDD1 APCDD1L APLN APMAP APOA5 APOB APOD APOE APOLD1 APOO AQP1 ARAP2 ARC ARG1 ARHGAP24 ARHGAP27 ARHGAP29 ARHGAP44 ARHGEF26 ARHGEF33 ARHGEF35 ARHGEF37 ARHGEF38 ARHGEF40 ARHGEF5 ARID5B ARL4C ARL4D ARL8A ARSB ARSI ARVCF ASAP1 ASAP2 ASPA ASPHD2 ASPN ATF6B ATIC ATN1 ATOH8 ATP2B3 ATP6V0A4 ATP6V1H ATP8B2 ATP8B4 ATRNL1 AUTS2 AVPI1 AXL AZGP1 AZIN2 B3GALT1 B3GAT3 B4GALNT1 B4GALNT3 B4GALNT4 B4GALT5 BAALC BACE2 BACH2 BAIAP2 BAMBI BARX1 BARX2 BASP1 BCAT1 BCL2 BCL9 BCL9L BCR BDKRB1 BEST1 BGN BICD1 BICRAL BIRC3 BLTP2 BMAL1 BMP1 BMP2 BMP5 BMP6 BMPR1B BNC2 BNIP3 BPGM BPIFB4 BSN BTBD19 BTG2 BZW2 C10orf105 C10orf71 C17orf67 C1QL1 C1QL4 C1QTNF2 C1QTNF5 C1QTNF7 C1orf122 C1orf74 C2orf72 C3orf52 C3orf70 C4B C5AR2 C6orf141 C7 CA11 CA12 CA2 CA5B CABYR CACHD1 CACNA1G CACNA1H CACNB1 CADM1 CADM4 CAMK2A CAMK2G CAMK4 CAMKK1 CAPG CAPN14 CAPN2 CAPN6 CAPS CARD19 CARMIL3 CASKIN1 CASP3 CASP4 CASQ2 CASZ1 CAV1 CBX5 CC2D2A CCBE1 CCDC152 CCDC170 CCDC74B CCDC85A CCDC85C CCDC91 CCL20 CCL7 CCN6 CCND3 CCNDBP1 CCNJ CCSER2 CD163L1 CD1D CD200 CD22 CD248 CD34 CD40 CD55 CD70 CD74 CD80 CD81 CD82 CD83 CDC42EP4 CDC50B CDH11 CDH13 CDH15 CDH5 CDH8 CDHR1 CDKN1C CDON CDR2 CDR2L CEBPB CEBPD CEBPG CELSR1 CELSR2 CEP170B CEP70 CERCAM CERK CES1 CFAP65 CFAP70 CFAP99 CFB CFH CGNL1 CGREF1 CHAC2 CHAD CHADL CHD6 CHD7 CHDH CHI3L1 CHKA CHN1 CHPT1 CHRDL1 CHRDL2 CHST1 CHST6 CHST8 CHSY3 CIDEC CILP CILP2 CIMAP3 CITED2 CITED4 CKB CLCNKA CLDN1 CLDN11 CLDN14 CLDN23 CLDN4 CLDN5 CLGN CLIC5 CLIP2 CLN8 CLSTN3 CLTCL1 CMIP CMKLR1 CMTM5 CNGB1 CNKSR3 CNTN3 CNTNAP1 CNTNAP2 COL10A1 COL12A1 COL13A1 COL14A1 COL15A1 COL16A1 COL18A1 COL1A1 COL1A2 COL22A1 COL25A1 COL2A1 COL4A1 COL4A2 COL4A4 COL4A6 COL5A1 COL5A2 COL6A1 COL6A2 COL6A3 COL8A2 COL9A2 COL9A3 COLGALT1 COMP COXFA4L2 CPA4 CPED1 CPM CPN2 CPNE5 CPNE7 CPNE8 CPT1C CPZ CRABP1 CRABP2 CRACD CRACDL CREB3L1 CREB5 CREBBP CRHBP CRIP2 CRISPLD1 CRLF1 CRTAC1 CRTAP CRY1 CRYAB CRYBA2 CRYBG1 CRYZ CSDC2 CSF1 CSGALNACT1 CSPG5 CTH CTHRC1 CTNND2 CTSK CTSL CUBN CX3CL1 CXCL1 CXCL13 CXCL14 CXCL5 CYB561 CYB5B CYP24A1 CYP26A1 CYP27A1 CYP3A5 CYP4X1 CYRIA CYS1 CYSLTR1 CYTH3 CYTL1 CYYR1 DAB2 DAB2IP DACH2 DBNDD1 DBX2 DCHS1 DCLK1 DCN DCXR DDAH1 DDR1 DDR2 DENND11 DENND3 DEPTOR DESI2 DGAT2 DGKA DGKD DGKE DGKG DGKI DHRS2 DHRS3 DHX34 DICER1 DIO2 DIP2C DIPK1C DIXDC1 DKK3 DLG1 DLG4 DLK1 DLX2 DLX3 DLX4 DLX5 DLX6 DMP1 DNAJB5 DNAJC1 DNAJC15 DNER DNM1 DNM3 DOC2B DOCK11 DOCK4 DOCK9 DOK6 DPT DSC2 DSTN DSTYK DTNA DTX4 DUSP10 DUSP18 DUSP26 DUSP5 DUSP6 DUSP7 DYNC1LI2 E2F7 E2F8 EBF1 EBP ECHDC3 ECM1 EDIL3 EDN3 EDNRB EEF2K EFEMP1 EFHD1 EFHD2 EFNB2 EFR3B EGFL6 EGFL8 EGR2 EHBP1L1 EHD1 EHD4 EIF4E3 ELF4 ELK3 ELN ELOVL6 ELOVL7 EMB EMID1 EMILIN1 EMILIN2 EMILIN3 EML6 EMP2 EMP3 EN2 ENAH ENKUR ENO2 ENOX1 ENPEP ENPP1 ENPP2 ENPP4 ENPP5 ENTPD3 ENTPD7 EPDR1 EPHA2 EPHB2 EPN2 EPS8 ERC2 ERCC1 ERFE ERG ERRFI1 ERVMER34-1 ETS2 ETV5 EVI5 EXT1 EXT2 EYA1 EYA2 F11R F13A1 F2RL1 F3 FABP4 FABP5 FABP7 FADS1 FADS2 FAIM FAM107A FAM110C FAM111A FAM117A FAM13A FAM180A FAM234B FAM43B FAM47E-STBD1 FAM89A FAM89B FAP FASN FAT1 FAT2 FAT3 FAXC FAXDC2 FBLN1 FBLN5 FBLN7 FBN2 FBXO16 FBXO27 FBXO32 FDPS FERMT1 FGD3 FGD4 FGF1 FGF13 FGF18 FGF2 FGF7 FGF9 FGFBP2 FGFR1 FGFR2 FGFR3 FGFR4 FGG FHL2 FHOD3 FIBIN FIGN FJX1 FKBP5 FLCN FLNB FLT1 FLVCR2 FMNL2 FMO4 FMO5 FMOD FN1 FNDC1 FNDC3B FOLR1 FOSL1 FOXA2 FOXA3 FOXC1 FOXO1 FOXO4 FOXP1 FOXP4 FRAS1 FRMD6 FRZB FST FSTL1 FSTL3 FTCD FTH1 FUT4 FXYD1 FXYD3 FXYD5 FXYD6 FYN FZD10 FZD5 FZD6 FZD8 G0S2 G6PC1 GAA GABRE GALNT10 GALNT15 GALNT16 GALNT17 GALNT18 GALNT5 GAS1 GAS2 GAS2L1 GAS6 GASK1B GATA3 GATAD2A GBGT1 GDF15 GFRA1 GGN GHR GLI2 GLIPR1 GLIPR2 GLIS2 GLRB GLT8D2 GMDS GNA13 GNPNAT1 GOLT1B GP1BA GPC3 GPCPD1 GPER1 GPHRA GPR153 GPR161 GPR176 GPR68 GPR87 GPRC5A GPRC5B GPRC5C GPSM1 GPX3 GRAMD1C GRAMD2A GRAMD4 GRB10 GRB14 GREM1 GRHL1 GRIA1 GRIA3 GRIK2 GRIK5 GRIN2D GRINA GSDMC GSE1 GSTA1 GUCY1B1 GULP1 GUSB GXYLT2 GYG1 GYG2 GZF1 H2AC6 H2BC12 H2BC21 H2BC5 HACD3 HACD4 HADH HAPLN1 HAPLN3 HBEGF HCAR2 HDC HECTD2 HERC1 HES6 HEXB HEY1 HEY2 HFE HGF HHIP HHIPL2 HHLA1 HILPDA HIVEP2 HLA-DQA1 HLA-DQB1 HLCS HLX HMCN1 HMGA1 HMGA2 HNMT HOMER2 HOPX HOXB6 HOXD1 HP1BP3 HPCAL4 HRH1 HS3ST1 HS3ST3B1 HSBP1L1 HSD17B11 HSD17B4 HSD3B7 HSPB3 HSPB7 HTATIP2 HTR7 HTRA1 HUNK IBSP ICAM1 ICOSLG ID4 IDH1 IDS IFI27L2 IGF1 IGF1R IGFBP7 IGSF3 IHH IKBKB IL11 IL17B IL17D IL17RB IL17RC IL18BP IL1A IL1RAP IL20RB IL23R IL2RG IL33R IMPA2 IMPDH1 INAFM2 INF2 INHBA INHBE INKA2 INSC INSR INTS6L INTU IQCK IQSEC3 IQUB IRAG1 IRAK2 IRF4 IRF6 IRX3 IRX5 ISG20 ITGA10 ITGA11 ITGA2 ITGA5 ITGA8 ITGB5 ITGBL1 ITIH5 ITM2A ITM2C ITPK1 ITPKB ITPR3 ITPRIP IVL JADE1 JAK2 JCAD JMJD1C KANK1 KBTBD8 KCNA1 KCNB1 KCND3 KCNE4 KCNH2 KCNIP3 KCNJ2 KCNMA1 KCNMB1 KCNMB2 KCNN3 KCNN4 KCNQ5 KCNS3 KCTD12 KCTD7 KDM6B KERA KIAA0513 KIAA0586 KIAA1549 KIAA1755 KIF1A KIF26B KIF5C KIFC3 KLF12 KLF15 KLF4 KLF5 KLF7 KLHDC7A KLHL13 KLHL18 KLHL29 KLHL4 KLHL42 KNOP1 KRT17 KRT6A KRT7 KRT86 L3MBTL4 LAG3 LAMA1 LAMA3 LAMB3 LAMC1 LAMC2 LAMC3 LAYN LBH LBP LCN2 LCTL LDHB LDLRAD4 LEF1 LEFTY2 LETM2 LGALS3 LGALS7 LGALSL LGI4 LGR6 LHFPL2 LHFPL6 LHX9 LIF LIFR LIMK1 LIMS1 LIPG LITAF LLGL1 LMO2 LMO3 LMOD1 LONRF1 LOX LOXL1 LOXL2 LPAR3 LPCAT3 LPL LRIG1 LRIG3 LRP5 LRRC1 LRRC15 LRRC32 LRRC38 LRRC75B LRRC8C LRRFIP1 LRRN2 LRRN4CL LSR LSS LTBP1 LTBP2 LTBP3 LTBP4 LTBR LTK LXN LYPD1 LYPD5 LYPD6 LZTS1 M1AP MAB21L3 MAFB MAFK MAGEE1 MAN2B1 MANSC1 MAOA MAOB MAP1S MAP2K6 MAP3K5 MAP3K6 MAP4K3 MAP7 MAP7D1 MAP9 MAPK10 MARCHF3 MARVELD2 MASP1 MATN1 MATN2 MATN3 MBOAT1 MBP MCAM MCUB MDGA1 MDH1 ME1 MEF2A MEGF10 MELTF MEOX1 MEOX2 MEPE MET MFAP2 MFAP3L MFAP4 MFAP5 MFSD2A MGMT MGP MGST1 MGST2 MINDY3 MKLN1 MKX MLC1 MLPH MME MMP10 MMP13 MMP15 MMP16 MMP17 MMP2 MMP23B MMP3 MNMIP1 MOB3B MOB3C MORN4 MPIG6B MPPE1 MRPL44 MRPS6 MRTFA MRTFB MSANTD3 MSC MSMO1 MSMP MT1A MT1G MT1X MTCP1 MTMR11 MTURN MUC5AC MUC5B MXRA5 MYADM MYBPC1 MYBPH MYEF2 MYH11 MYH14 MYH9 MYL2 MYL9 MYO10 MYO1D MYO5A MYO5C MYOCD MYOM1 MYOM3 N4BP2L1 NAAA NABP1 NALCN NAMPT NARS2 NAV1 NAV2 NCAM2 NCOA3 NCOA6 NCOR2 NCR3LG1 NDP NDRG1 NDRG2 NEDD4 NEDD4L NEK7 NELL1 NEO1 NET1 NFATC1 NFATC2 NFATC4 NFIX NFKB1 NFKB2 NFKBIA NFKBID NFKBIZ NFYB NGF NGFR NHERF2 NHSL3 NIBAN1 NIM1K NINJ1 NINJ2 NIPA1 NIPAL2 NIT2 NKX3-2 NLGN2 NLGN4X NLRP1 NLRP3 NOG NOL4L NOS2 NOTCH2 NOTUM NOX4 NPDC1 NPIPA8 NPR3 NPTX2 NPW NPY2R NQO1 NR4A3 NR5A2 NREP NRG1 NRIP3 NRK NRP2 NRXN3 NSD2 NT5DC1 NTRK2 NUAK1 NUDT4 NXF3 NXPH3 NXPH4 OAF OCIAD2 ODF2L OGN OLFM2 OLFML2A OLFML2B OPHN1 OR51E2 ORAI2 ORAI3 ORM1 ORM2 OSBPL1A OSBPL5 OTUD4 OTULINL OVGP1 OXCT1 OXCT2 OXGR1 P2RX6 P4HA3 PABPC1L PAK3 PALM PANX2 PANX3 PAPLN PAPPA PATJ PCDH10 PCDH15 PCOLCE PCP4L1 PCSK1N PCSK2 PCSK5 PCSK6 PCSK9 PCYT2 PDCD6 PDE11A PDE3A PDE4C PDE4DIP PDE7A PDE7B PDE8A PDE8B PDGFA PDGFC PDGFD PDGFRA PDHX PDK4 PDLIM1 PDLIM7 PEA15 PEBP1 PECR PEG10 PELI1 PELI2 PENK PER1 PF4 PFKP PGAM2 PGAP4 PGM2L1 PHC1 PHEX PHF19 PHLDA2 PHLDB1 PHLDB2 PHOSPHO1 PIEZO1 PIP4K2A PIR PITPNM3 PKD1 PKDCC PKIA PKIG PKN3 PKNOX2 PKP1 PLAT PLAUR PLCB4 PLCD1 PLEK2 PLEKHA1 PLEKHF1 PLEKHG5 PLEKHG6 PLEKHS1 PLIN2 PLN PLOD1 PLOD2 PLP1 PLP2 PLPP3 PLSCR1 PLXDC1 PLXDC2 PLXNA4 PLXNB1 PLXNB3 PMEPA1 PMP2 PMS1 PNCK PNP PODN PODNL1 PODXL POGK POLR3G PON2 POU2F2 PPA1 PPARG PPDPF PPIF PPM1L PPP1R13L PPP1R14C PPP1R1B PPP1R1C PPP1R3C PPP1R3D PPP2R1B PPP2R3A PRB1 PRB2 PRDM15 PRG4 PRICKLE1 PRKAB2 PRKAG2 PRKAR2B PRKG2 PRKX PRMT9 PRODH PROK2 PRPF40B PRPSAP1 PRR13 PRR16 PRR5 PRR5L PRRG4 PRTG PRUNE2 PRX PSAT1 PSCA PTCH1 PTGDS PTGER3 PTGFRN PTGIS PTGR2 PTGS1 PTGS2 PTH1R PTHLH PTK2B PTMS PTP4A1 PTPN11 PTPN14 PTPRD PTPRE PTPRF PTPRU PTX3 PUM1 PWWP3B PXDN PXK PXYLP1 PYGL QRICH2 R3HDML RAB11FIP5 RAB15 RAB23 RAB27B RAI14 RALB RAMP1 RAP1GAP2 RAPGEF3 RAPGEF5 RASA3 RASA4 RASA4B RASAL2 RASD1 RASL10A RASL11B RASSF8 RBM43 RBMS1 RBP4 RBPMS RBPMS2 RBSN RCAN1 RCAN2 RCBTB2 RCL1 RCN3 RDX RECQL REEP1 REEP6 RELA RELB RELT REPIN1 REPS2 RFFL RFPL4B RFX4 RGL3 RGL4 RGS16 RGS5 RGS7BP RHBDF1 RHBDL2 RHOBTB3 RHOF RHOJ RIN1 RIOK3 RIPPLY3 RNASE4 RNF128 RNF144A RNF19B RNF217 RNF24 RNF39 ROR2 RORA RPGR RPS6KA5 RPS6KA6 RPTN RSF1 RSPO4 RTEL1 RTKN RTN1 RTN4RL1 RUMY1 RUMY2 RUNX2 RUNX3 RXRA S100A1 S100A3 S100A4 S100B S100P S1PR3 SAA1 SAA2 SACK1G SALL1 SAMD11 SAMD14 SAMHD1 SAP30 SASH1 SAT1 SATB1 SATB2 SBSPON SCARA5 SCARF1 SCD SCD5 SCG2 SCIN SCN1A SCN3B SCN9A SCNN1A SCNN1G SCRG1 SCUBE1 SCUBE2 SDC1 SDK1 SEC14L2 SELENBP1 SELENOP SEMA3A SEMA3C SEMA3E SEMA3F SEMA4B SEMA4D SEMA4F SEMA7A SEPSECS SEPTIN4 SEPTIN6 SEPTIN9 SERINC2 SERINC5 SERPINA1 SERPINB1 SERPINE1 SERPINF1 SERPING1 SERPINI1 SERTAD4 SESN1 SETD1A SFN SFT2D3 SFXN3 SGCB SGCG SGK1 SGMS2 SH3BGR SH3BGRL3 SH3BP2 SH3BP4 SH3RF3 SHB SHISAL1 SHROOM3 SIPA1L2 SIPA1L3 SIRAL2 SLC12A6 SLC12A7 SLC13A4 SLC13A5 SLC16A10 SLC19A2 SLC1A1 SLC22A15 SLC23A3 SLC24A2 SLC25A10 SLC25A24 SLC25A29 SLC26A11 SLC26A2 SLC27A2 SLC29A1 SLC29A2 SLC2A4 SLC35D1 SLC35E4 SLC35F2 SLC36A1 SLC38A4 SLC38A5 SLC39A11 SLC39A13 SLC40A1 SLC41A2 SLC43A2 SLC44A1 SLC44A2 SLC45A3 SLC47A1 SLC48A1 SLC4A2 SLC52A2 SLC67A1 SLC6A13 SLC6A6 SLC6A9 SLC7A1 SLC7A14 SLC7A6 SLC7A8 SLC8A3 SLCO4A1 SLCO4C1 SLFN5 SLPI SMAD6 SMAD9 SMIM5 SMOC1 SMPD3 SMURF2 SMYD2 SNED1 SNORC SNTA1 SNTB1 SNX18 SNX22 SNX9 SOCS2 SOCS3 SORBS1 SORCS2 SORD SOST SOX11 SOX18 SOX6 SP7 SPARCL1 SPATA2L SPATA9 SPINK5 SPINK9 SPOCD1 SPON1 SPP1 SPRY2 SPRY4 SPTBN2 SPTBN5 SPTLC3 SPX SRCAP SRGN SRPX2 SSC5D SSTR2 ST3GAL5 ST6GAL2 ST6GALNAC2 ST6GALNAC5 STAC2 STARD10 STARD9 STAT5A STEAP2 STEAP3 STEAP4 STIM1 STIM2 STING1 STK26 STK38 STK39 STK40 STMN1 STOM STON1 STRBP STUM STX1A STX1B STXBP2 STXBP6 SUGCT SULF2 SULT1A1 SULT1B1 SULT1C2 SULT1E1 SUN1 SUSD6 SV2A SVIL SVIP SYNE3 SYNGR1 SYNJ2 SYT13 TACC2 TAFA5 TAGLN2 TALDO1 TANC1 TAP2 TARBP1 TBC1D1 TBC1D30 TBC1D8B TBCD TBX15 TBX2 TCEAL2 TCF4 TCF7L2 TCIRG1 TCN2 TCP11L2 TDRD9 TENM3 TENT4A TES TET3 TFCP2L1 TFEB TFPI TFPI2 TGFB1 TGFB3 TGFBI TGFBR1 TGFBR2 TGM2 THBS2 THBS3 THBS4 THNSL2 THOC2 THRB THSD7B THY1 TIAM2 TICAM1 TIMP2 TIMP3 TINAGL1 TIPARP TIPE3 TLCD4 TLE4 TLN2 TLR4 TM4SF1 TMC6 TMEM114 TMEM132A TMEM132E TMEM135 TMEM150C TMEM154 TMEM204 TMEM212 TMEM47 TMEM63C TMEM65 TMEM87B TMEM88 TMPRSS5 TMSB10 TMSB4X TMTC2 TMX1 TNC TNFAIP2 TNFAIP6 TNFRSF11A TNFRSF12A TNFRSF1A TNFRSF25 TNFRSF6B TNFSF10 TNFSF9 TNIP2 TNMD TNNT3 TNS1 TNS3 TOP1 TOR4A TOX TOX2 TPBG TPD52L1 TPM2 TPSG1 TRAF3 TRAF3IP3 TRAF4 TRAFD1 TREH TRHDE TRIM22 TRIM3 TRIM35 TRIM36 TRIM49D2 TRIM58 TRIM63 TRIM67 TRIOBP TRMT9B TRPM2 TRPV4 TSC22D3 TSC22D4 TSEN2 TSHZ1 TSPAN12 TSPAN13 TSPAN14 TSPAN18 TSPAN2 TSPAN7 TSPAN9 TTLL7 TTYH3 TUBA8 TUBB2B TUBB6 TWIST1 TXNRD1 TYRO3 TYW3 UBASH3B UBE2D1 UBE2QL1 UBE2W UBR7 UCHL1 UCK2 UCMA UGDH UGP2 UHRF2 ULK3 UNC5C UPK1B USH1C USP12 USP25 USP53 USP54 VASH1 VASP VAV3 VCAN VEGFA VEGFC VIPR1 VIT VPS13A VPS13B VPS37B VPS37C VPS51 VSIG10 VSTM2L VSTM4 VWDE WDPCP WDR35 WDR37 WDR86 WDR91 WFDC2 WIPF1 WNK2 WNK4 WNT16 WNT4 WNT5A WNT5B WNT9A WSCD2 WWC3 WWTR1 XAGE1B XDH XKR9 XPO1 ZBED6 ZBTB16 ZBTB20 ZC3H12C ZC3HAV1 ZEB1 ZFYVE16 ZMIZ1 ZMIZ2 ZNF185 ZNF219 ZNF365 ZNF385A ZNF385B ZNF423 ZNF441 ZNF503 ZNF521 ZNF563 ZNF608 ZNF680 ZNF703 ZNF704 ZNF707 ZNF827 ZNF853 ZNFX1 ZSWIM4
